Paper: PMC6135697
Gene lists read by software from the paper's tables and supplementary files (Rummagene). Names were converted to human gene symbols, whatever the organism studied; row order is not kept.

Column: oncotarget-09-32624.nxml--Protein_ID
Caption: of expression levels of the 10 proteins is shown in Figure 7C and Table **6**  Results of 10 targets detected by RPPA in HCC and Normal serum samplesAFPB2MCA15-3CEAHE4IGFBP2GDF15GP73OPNPDGF-Rb
Genes (7): AFP B2M GDF15 GOLM1 IGFBP2 SPP1 WFDC2
